Gene lists read by software from the paper's tables and supplementary files (Rummagene). Names were converted to human gene symbols, whatever the organism studied; row order is not kept.

Genes (10): F8 F10 F5 F9 F11 F2 F7 ATP5PF F8A1 F3
Column: 801517.f2.xls-Fig4S_AandB_Data-ID
Caption: Click here for additional data file

Paper: PMC3697751
